Paper: PMC8250252 (part 8 of 9)
Gene lists read by software from the paper's tables and supplementary files (Rummagene). Names were converted to human gene symbols, whatever the organism studied; row order is not kept.

Column: PMIC-21-2000279-s005.xlsx-Corrs-Fig2B-1011_common_elements_in_Cell_Lines_Tissue_Organ_and_Extracellular
Genes (1010): A1BG, AAMP, ABAT, ABCB1, ABHD10, ABI2, ABLIM1, ACADS, ACADSB, ACADVL, ACAT2, ACLY, ACO1, ACO2, ACOT1, ACOX2, ACP2, ACP6, ACSF2, ACSL1, ACSL4, ACSM3, ACSS2, ACTBL2, ACTG1, ACTN4, ACTR1B, ACY1, ACYP1, ADAM15, ADGRG1, ADISSP, AGA, AGFG1, AGL, AGO1, AGT, AHCY, AIDA, AIMP1, AIMP2, AK4, AKR1A1, AKR1C1, ALCAM, ALDH16A1, ALDH1L1, ALDH2, ALDH3A2, ALDH4A1, ALDH6A1, ALDH9A1, ALYREF, AMBP, ANGPTL4, ANGPTL6, ANK3, ANKFY1, ANO6, ANXA2, ANXA3, ANXA4, ANXA5, ANXA6, ANXA7, AOX1, AP1B1, AP1G1, AP1M1, AP1S1, AP2A1, AP2M1, AP2S1, AP3D1, AP3M1, APMAP, APOA1, APOC3, APOL2, APPL2, APRT, AQP1, ARF4, ARF5, ARF6, ARHGAP1, ARHGEF16, ARL2, ARL3, ARL6IP1, ARL6IP5, ARPC1A, ARPC2, ARPC4, ART4, AS3MT, ASAH1, ASB9, ASL, ASPH, ASS1, ATAD2, ATL3, ATP13A1, ATP1A1, ATP1B3, ATP2A2, ATP5F1D, ATP6V0A4, ATP6V1A, ATP6V1C1, ATP6V1D, ATP6V1E1, ATP6V1H, ATRN, ATXN10, AUH, B2M, BABAM1, BAG2, BAIAP2, BASP1, BCAM, BCAT2, BCKDHA, BCR, BDH2, BHMT, BHMT2, BID, BIN1, BLVRA, BPHL, BRK1, BROX, BST2, BTD, BZW1, BZW2, C3, C4A, C6orf132, CAB39, CAD, CALCOCO1, CALR, CAMK1, CAND1, CANT1, CAPN1, CAPN2, CAPNS1, CAPZA1, CASP3, CAST, CBR1, CBX3, CCDC22, CCDC6, CD38, CD44, CD55, CD59, CD9, CD99L2, CDC5L, CDH6, CDK5, CDK5RAP3, CDS1, CELSR1, CFH, CFI, CGNL1, CHCHD3, CHMP4B, CHMP5, CHUK, CIB1, CISD2, CKAP4, CKB, CLIC4, CLIC6, CLINT1, CLIP1, CLTC, CLYBL, CNBP, CNN2, CNOT1, COA3, COG3, COG7, COL14A1, COL18A1, COL1A1, COL4A1, COL6A1, COL8A1, COMMD10, COMMD4, COMT, COPA, COPS6, COPS8, CORO1B, CORO1C, CORO7, COTL1, COX4I1, COX6B1, COX7A2, COXFA4, CP, CPM, CPNE2, CPNE3, CPNE8, CPQ, CPT2, CRAT, CRYL1, CRYZ, CSDE1, CSRP1, CSTB, CTDSP1, CTNNB1, CTPS2, CTSA, CTSB, CTSZ, CTTN, CUL1, CUL2, CUL3, CUL5, CX3CL1, CYB5R1, CYB5R2, CYB5R3, CYFIP1, DAD1, DARS2, DBN1, DBNL, DBT, DCAF8, DCTN4, DDOST, DDX17, DDX19A, DDX19B, DDX3X, DERA, DHRS7, DIS3L2, DLST, DMGDH, DNAJB1, DNAJB2, DNAJB6, DNAJC13, DNAJC7, DNM2, DPP4, DPP7, DSP, DSTN, DUSP3, DYNC1H1, DYSF, ECE1, ECHDC1, ECHDC3, ECHS1, ECI2, EDF1, EEFSEC, EFEMP1, EFHD2, EFTUD2, EHD1, EHHADH, EIF1, EIF1AX, EIF2A, EIF2B1, EIF2S2, EIF3A, EIF3C, EIF3G, EIF3H, EIF3M, EIF4A2, EIF4B, EIF4G1, EIF4H, EIF5B, EMD, ENO1, ENO2, EPB41, EPB41L2, EPHX1, EPHX2, EPS8L2, ERGIC1, ERLIN2, ERMP1, ESPN, ETFA, ETFB, ETFDH, EXOC1, EXOC2, EXOC5, EZR, F11R, F2, FABP1, FABP3, FAM162A, FARSA, FASN, FBXO7, FCGRT, FDX2, FECH, FGA, FGB, FGGY, FHL2, FLOT2, FMNL2, FTCD, FTL, FUBP1, G6PD, GAA, GALE, GALK1, GALNT10, GANAB, GAR1, GATM, GBE1, GBF1, GCA, GCHFR, GCLC, GCLM, GDI2, GFM1, GFPT1, GGCT, GGH, GHITM, GIPC2, GK, GLB1, GLG1, GLOD4, GLRX5, GLS, GLUD1, GMPPB, GMPR2, GNA13, GNAI1, GNAI3, GNAQ, GNAS, GNB2, GNE, GNG5, GNL1, GOLGA7, GOLIM4, GOLM1, GORASP2, GPCPD1, GPI, GPRC5A, GPS1, GRHPR, GRN, GSN, GSPT1, GSTK1, GSTM3, GTPBP1, GUK1, GYS1, H6PD, HACL2, HADH, HADHA, HADHB, HAGH, HDAC6, HDGF, HDHD3, HEBP2, HECW1, HEXB, HIBCH, HIGD1A, HINT3, HIP1R, HK2, HMGCL, HMOX1, HNRNPA2B1, HNRNPDL, HNRNPM, HNRNPR, HOGA1, HOOK1, HP, HPGD, HS1BP3, HSD17B10, HSD17B11, HSD17B12, HSD17B4, HSD17B8, HSP90B1, HSPA1B, HSPA2, HSPA4, HSPA8, HSPB1, HSPB8, HSPE1, HSPH1, IBA57, IDE, IDH1, IDH2, IDI1, IDNK, IGFBP5, IGFBP7, IGLL5, IKBKG, ILK, IMMT, INPP5A, INPPL1, IQGAP1, IRGQ, ITCH, ITGA1, ITGA6, ITGAV, ITGB5, ITM2B, ITPA, ITPK1, JAK1, KDR, KGD4, KHSRP, KIF21A, KIF5B, KLC1, KLC4, KNG1, KPNA1, KPNA4, KRT18, KRT8, KRT80, KYNU, LACTB2, LAD1, LAMC1, LANCL1, LASP1, LDHA, LGALS3BP, LIMS1, LIPG, LLGL2, LMAN2, LMNA, LONP1, LRBA, LRP1, LRPAP1, LRPPRC, LRRC57, LRSAM1, LSM3, LTA4H, LTF, LYZ, LZIC, MACROD1, MAGED2, MAGOH, MAN2A1, MAN2C1, MAOA, MAOB, MAP2K1, MAPK1, MAPK3, MAPK8, MAPK9, MAPKAPK2, MAPRE3, MARCKS, MARCKSL1, MAT2A, MATR3, MBLAC2, MCCC1, MCTS1, MDH1, ME1, MECP2, MGAT1, MGAT2, MGAT4B, MGAT5, MGST1, MGST2, MIEN1, MIF, MINK1, MITD1, MLF2, MMS19, MMUT, MOB1B, MOB4, MON2, MPDU1, MPI, MPZL2, MT-CO2, MTMR12, MTOR, MVD, MVK, MVP, MYCBP, MYH14, MYL6, MYO1B, MYO1D, MYO1E, MYO6, NADSYN1, NAGA, NAMPT, NAP1L1, NCDN, NCEH1, NCKAP1, NDRG1, NDRG3, NDUFA10, NDUFA8, NDUFA9, NDUFB3, NDUFB7, NDUFS1, NDUFS2, NDUFV1, NEK7, NEK9, NEU1, NHERF2, NHLRC2, NHLRC3, NIBAN1, NIF3L1, NIPSNAP1, NIPSNAP3A, NIT2, NNT, NOP56, NPC2, NPEPL1, NPEPPS, NPM3, NPNT, NRAS, NRDC, NRP1, NSDHL, NSF, NSFL1C, NT5C, NTMT1, NTPCR, NUCLEOLIN, NUDCD2, NUDT16, NUDT4, NUDT9, NUP210, NUTF2, OGA, OGDH, OGFR, OPA1, ORAI1, OSTC, OSTF1, OTUB1, OXCT1, PAFAH1B2, PAPSS2, PARP1, PARP4, PBLD, PBXIP1, PC, PCBP2, PCCB, PCDH17, PDAP1, PDCD4, PDE12, PDHB, PDLIM7, PDP1, PDXDC1, PDXP, PEBP1, PFDN6, PFKFB2, PFKM, PFKP, PFN2, PGK1, PGLS, PGM1, PGPEP1, PGRMC1, PHGDH, PHKB, PI4KA, PIK3R2, PIP4K2C, PIPOX, PKN2, PLA2G2A, PLCB3, PLEKHA7, PLEKHF2, PLEKHO2, PLOD1, PLOD3, PLXDC2, PMVK, PODXL, POLR2H, PON2, POR, PPA2, PPAT, PPME1, PPP1CC, PPP1R11, PPP1R2, PPP2CA, PPP2R1B, PPP2R5A, PPP3CB, PRDX4, PRDX6, PREP, PRKACA, PRKAG1, PRKAR2A, PRKCD, PRKCZ, PRKDC, PRMT5, PROS1, PRPF8, PRPS1, PRPSAP2, PRRC2A, PSAP, PSAT1, PSEN1, PSMB5, PSMC1, PSMC2, PSMC5, PSMD1, PSMD10, PSMD14, PSMD2, PSME1, PSME2, PSPC1, PTMA, PTPN11, PTPRA, PTPRF, PTPRM, PURA, PVR, PYGL, QNG1, QPRT, RAB11FIP1, RAB14, RAB1B, RAB23, RAB27A, RAB35, RAB5B, RAB5C, RAB8B, RAB9A, RABEP1, RABGGTA, RABIF, RALGAPA2, RANBP6, RANGAP1, RAP1GDS1, RBBP4, RBMX, RBP4, RBX1, RDH11, REEP5, RER1, RETSAT, RHOG, RIGI, RNF114, RNF14, RNF213, RNPEP, ROCK1, RPE, RPL11, RPL13A, RPL14, RPL15, RPL17, RPL18A, RPL19, RPL21, RPL22, RPL23, RPL24, RPL26, RPL27A, RPL28, RPL30, RPL31, RPL32, RPL35, RPL35A, RPL36, RPL38, RPL6, RPL7A, RPL8, RPL9, RPLP1, RPS10, RPS11, RPS13, RPS17, RPS18, RPS23, RPS24, RPS25, RPS27L, RPS6, RPS6KA1, RPS6KA3, RPS9, RRAGC, RRAS2, RSU1, RTN1, RTN4, RUFY1, RUVBL1, S100A16, S100A4, SAMHD1, SAMM50, SAR1A, SCAMP4, SCCPDH, SCPEP1, SDC1, SDC4, SDCBP, SDHA, SDHB, SDHC, SEC13, SEC23A, SEC24C, SEC31A, SEC61A1, SEPHS1, SEPSECS, SERINC1, SERPINA1, SERPINA3, SERPINB1, SERPINB9, SERPINC1, SERPIND1, SERPINF1, SERPING1, SERPINH1, SET, SF1, SF3B3, SFXN1, SGCE, SGPL1, SGSH, SGTA, SH2D4A, SH3BP1, SH3GL1, SHMT1, SIAE, SIRT2, SKIC3, SKIC8, SLC16A1, SLC25A1, SLC25A10, SLC25A11, SLC25A12, SLC25A13, SLC25A3, SLC25A4, SLC25A5, SLC25A6, SLC27A2, SLC2A1, SLC2A2, SLC30A1, SLC30A7, SLC34A2, SLC3A2, SLIT2, SMAD3, SMPDL3A, SNAP29, SNRPC, SNU13, SNX3, SNX6, SOD1, SOD3, SORD, SPAST, SPG11, SPP1, SQSTM1, SRP68, SRP72, SRPK1, SRSF7, SSBP1, SSR1, SSR4, STARD10, STAT3, STAT5B, STAT6, STAU1, STIP1, STK10, STK3, STK38, STK38L, STK39, STRIP1, STRN, STT3A, STUB1, STX3, STXBP2, STXBP4, SUCLA2, SUCLG1, SUCLG2, SYNGR2, SYPL1, TACC2, TAGLN, TAGLN2, TAPBP, TAX1BP1, TAX1BP3, TBC1D10A, TBC1D9B, TBCD, TECR, TF, TGFB1, TGFBR2, TGOLN2, THBS1, THBS4, THEM6, THOP1, TIMM50, TIPRL, TJP1, TJP2, TKT, TM9SF3, TM9SF4, TMED1, TMED10, TMED4, TMED5, TMEM106B, TMEM33, TMPO, TMT1A, TMX4, TOM1, TOMM22, TOMM34, TPD52L2, TPI1, TPST2, TRADD, TRAP1, TRAPPC3, TRAPPC4, TRIM25, TRIM28, TRIM4, TRIM47, TRIP12, TRIP6, TRMT112, TSPO, TST, TSTD1, TTC1, TTC38, TTLL12, TTN, TTR, TUBA1B, TUBA1C, TUFM, TXNDC12, TXNDC17, TXNRD1, UBA3, UBA5, UBA52, UBAP2L, UBE2D3, UGGT1, UGP2, UMPS, UNC45A, UPP1, UQCRH, USH1C, USO1, USP15, USP47, USP7, USP9X, VAC14, VAMP3, VASP, VDAC1, VDAC3, VIM, VPS26A, VPS26C, VPS45, VPS51, VSNL1, VTN, VWA1, WASHC4, WDR54, WWP2, XPO7, XRCC5, YAP1, YOD1, YWHAE, YWHAZ, ZFAND1, ZMPSTE24, ZNRF2, ZYX

Column: PMIC-21-2000279-s005.xlsx-Corrs-Fig2B-1995_common_elements_in_Cell_Lines_and_Tissue_Organ
Genes (1992): A1CF, A2M, AAAS, AAGAB, AASDHPPT, AASS, ABCB4, ABCB7, ABCB8, ABCC1, ABCC3, ABCC5, ABCD1, ABCF2, ABHD11, ABHD16A, ABHD6, ABTB2, ACAD10, ACAD9, ACAP2, ACAT1, ACBD6, ACE2, ACIN1, ACOT13, ACOT8, ACOT9, ACSL3, ACSS3, ACTMAP, ACTR8, ADAM9, ADAMTS1, ADD1, ADD3, ADH1B, ADH5, ADH6, ADI1, ADK, ADPGK, ADPRH, AFAP1, AGK, AGPAT2, AGPAT3, AHSG, AIFM1, AIFM2, AK2, AKAP1, AKAP11, AKAP12, AKAP13, AKAP8, AKAP8L, AKAP9, AKR1B1, AKR1B10, AKR1C3, AKT1, ALAD, ALB, ALDH1A1, ALDH1A2, ALDH1L2, ALDH5A1, ALDH7A1, ALDOC, ALG5, ALG9, ALPL, AMDHD1, AMFR, AMT, ANAPC1, ANAPC4, ANKHD1, ANKLE2, ANKRD28, ANKRD49, ANKZF1, ANLN, ANO10, ANP32E, ANPEP, ANXA1, AOC3, AP1G2, AP1S2, AP2A2, AP2B1, AP3S2, AP5B1, APBB1, APC, APEH, APOA2, APOB, APOBEC3C, APOH, APOO, APTX, AQP4, AQR, ARB2A, ARCN1, ARF1, ARFGEF1, ARFIP2, ARG1, ARG2, ARGLU1, ARHGAP10, ARHGAP18, ARHGAP5, ARHGEF11, ARHGEF2, ARHGEF28, ARHGEF7, ARID1B, ARID3A, ARID4A, ARID4B, ARIH2, ARL1, ARL8A, ARMC10, ARMC8, ARPC1B, ARSA, ARSB, ARSK, ARVCF, ASAP1, ASCC2, ASCC3, ASMTL, ASPM, ASRGL1, ATAD3A, ATAT1, ATF7IP, ATG9A, ATM, ATP2B4, ATP5MK, ATP6AP1, ATP6AP2, ATP6V1F, ATP6V1G1, ATPAF1, ATR, ATRAID, ATXN2, ATXN2L, ATXN3, B3GALT6, B3GAT3, BACH1, BAD, BAG3, BAG4, BAG6, BAIAP2L1, BAZ1A, BBS7, BCAP29, BCAR1, BCAR3, BCAS2, BCCIP, BCL10, BCL2, BCL2L1, BCL3, BCL9L, BCLAF1, BCS1L, BET1, BET1L, BKGD, BLMH, BLOC1S1, BLOC1S3, BLOC1S4, BLOC1S5, BLTP3A, BLVRB, BLZF1, BNIP1, BNIP3, BNIP3L, BOD1L1, BOLA3, BOP1, BORCS6, BPNT1, BPNT2, BRCC3, BRD2, BRD4, BRF1, BRIX1, BSDC1, BSG, BTAF1, BTF3, BTN3A1, BUD13, BUD31, C11orf58, C11orf96, C19orf33, C19orf53, C1orf116, C1orf122, C2, C2orf76, C6orf47, C7orf25, C9orf40, C9orf78, CA5B, CACYBP, CALD1, CALU, CAMK1D, CAMSAP1, CAMSAP2, CANX, CAPG, CAPRIN1, CAPZA2, CARD6, CARHSP1, CARS1, CASC3, CASK, CASKIN2, CASP10, CASP4, CAT, CAV1, CAV2, CBR3, CBR4, CCDC12, CCDC124, CCDC127, CCDC134, CCDC167, CCDC43, CCDC47, CCDC50, CCDC61, CCDC69, CCDC8, CCDC86, CCDC88A, CCDC90B, CCNK, CCNT2, CCNYL1, CCPG1, CD151, CD276, CD2BP2, CD46, CD47, CD63, CD81, CDC23, CDH1, CDH2, CDHR2, CDIPT, CDK1, CDK12, CDK5RAP1, CDK6, CDKN1A, CDKN2AIP, CDKN2C, CDR2, CEACAM1, CEACAM6, CEBPB, CEBPG, CENPE, CENPF, CENPV, CEP170, CEP170B, CEP350, CEP97, CERS2, CERS4, CFB, CFL1, CGGBP1, CHAC2, CHCHD4, CHD1, CHD2, CHD3, CHD8, CHEK2, CHERP, CHMP1A, CHMP1B, CHMP3, CHN2, CHORDC1, CHP1, CHPF, CHSY1, CIP2A, CIRBP, CISD1, CISD3, CIT, CKS2, CLASP2, CLCC1, CLCN3, CLCN7, CLEC11A, CLN6, CLPB, CLPP, CLPTM1, CLPX, CLTA, CLTB, CLU, CMBL, CMC4, CMTM3, CNIH4, CNN3, CNOT12, CNOT2, CNOT8, CNOT9, COA4, COA7, COBL, COG1, COG2, COG4, COG6, COG8, COL21A1, COL5A1, COL6A2, COLGALT1, COMMD1, COMMD2, COMMD9, COMTD1, COPB1, COPB2, COPG1, COPG2, COPS7B, COQ3, COQ5, COQ6, COQ8A, COQ9, COX15, COX7C, COXFA4L2, CPEB4, CPNE1, CPOX, CPPED1, CPS1, CPSF2, CPSF3, CPSF7, CPTP, CPVL, CRABP2, CREBBP, CREG1, CRIP1, CRIP2, CRKL, CRTC2, CRTC3, CS, CSNK1D, CSNK1E, CSRP2, CST3, CTCF, CTDP1, CTH, CTNNA1, CTNNAL1, CTNNBL1, CTSC, CTSD, CTSE, CTSF, CTSL, CTTNBP2NL, CUEDC1, CUX1, CWC15, CXCR4, CXXC1, CYBA, CYCS, CYP27A1, CYP2S1, CYP51A1, CYRIB, CYSTM1, D2HGDH, DAAM1, DAAM2, DAB2, DAG1, DAP3, DAPK3, DAXX, DBI, DCAF11, DCAF13, DCBLD2, DCD, DCK, DCPS, DCUN1D3, DCXR, DDA1, DDB1, DDI2, DDT, DDX18, DDX21, DDX24, DDX27, DDX28, DDX31, DDX39B, DDX47, DDX5, DDX52, DDX56, DECR1, DECR2, DEGS1, DEK, DENND3, DEPTOR, DERL1, DERL2, DHCR24, DHFR, DHODH, DHRS3, DHRS7B, DHTKD1, DHX29, DHX33, DHX37, DIDO1, DLC1, DLD, DMD, DNAAF5, DNAJA1, DNAJA2, DNAJA3, DNAJA4, DNAJB12, DNAJB14, DNAJB9, DNAJC1, DNAJC2, DNAJC8, DNTTIP2, DOCK11, DOCK5, DOCK6, DOCK8, DOK1, DPH2, DPM1, DPM3, DPP3, DPP8, DPY19L1, DPYD, DPYSL2, DPYSL4, DR1, DRAP1, DROSHA, DSG2, DSN1, DTYMK, DUSP22, DUT, DYNLL2, DYNLT1, EAF1, EARS2, EBNA1BP2, ECH1, ECI1, EDC3, EDEM3, EED, EEF1B2, EEF1D, EEF2K, EEPD1, EFNA1, EFNB1, EGFR, EHD2, EIF2B2, EIF2S3, EIF3J, EIF4E2, EIF4ENIF1, ELAC2, ELL, ELMOD2, ELOVL1, ELP4, ELP6, EMC10, EMC3, EMC8, EML2, ENO3, ENPEP, ENPP2, ENPP4, ENSA, EOGT, EPCAM, EPHB4, EPM2AIP1, EPN2, ERCC3, ERGIC2, ERI1, ESD, ESF1, EVI5, EVL, EXOSC6, EZH2, F5, FAF1, FAF2, FAM107B, FAM114A1, FAM32A, FAM3C, FANCI, FARP2, FARS2, FASTKD2, FAT1, FAT4, FAU, FBL, FBLIM1, FBLL1, FBLN1, FBXO22, FBXO3, FBXO38, FDFT1, FDPS, FDX1, FEN1, FEZ2, FGD4, FGG, FH, FHIP2A, FHIP2B, FHL3, FHOD1, FIP1L1, FKBP10, FKBP11, FKBP14, FKBP8, FKBP9, FKBPL, FLNA, FLNB, FMNL1, FMO5, FMR1, FN1, FN3K, FN3KRP, FNDC3A, FNTA, FNTB, FOCAD, FOXK1, FOXRED1, FPGS, FPGT, FUCA1, FUCA2, FUNDC2, FURIN, FUS, FXR1, FXR2, FYTTD1, G3BP1, G3BP2, GAB1, GAB2, GABARAPL2, GABPB1, GALM, GALNT5, GAMT, GAS2, GATAD2A, GATAD2B, GBA1, GBP1, GBP2, GC, GCC1, GCDH, GCH1, GDE1, GDI1, GEMIN2, GET4, GGA2, GIGYF2, GIPC1, GJA1, GLCE, GLDC, GLMN, GLO1, GLRX3, GLUL, GLYCTK, GM2A, GMEB1, GMPS, GNA12, GNB4, GNL2, GNPDA1, GNPDA2, GNPTAB, GOLGA1, GOLGA3, GOLGA5, GOLPH3, GOLPH3L, GORASP1, GOSR1, GOSR2, GOT1, GOT2, GPAA1, GPALPP1, GPATCH11, GPATCH4, GPC4, GPN2, GPNMB, GPRIN3, GPT2, GPX4, GPX8, GRPEL1, GRPEL2, GRSF1, GRWD1, GSKIP, GSPT2, GSTA1, GSTM2, GSTT2B, GTF2E2, GTF2F1, GTF2I, GTF3C2, GTPBP3, GTPBP4, GTPBP8, GUSB, GYG1, HABP2, HABP4, HACL1, HARS2, HAT1, HAUS1, HAX1, HCCS, HDAC1, HDAC2, HDAC8, HDDC3, HDGFL2, HDGFL3, HDHD2, HEATR1, HECTD1, HECTD3, HECTD4, HERC2, HEXA, HGD, HIBADH, HIF1A, HIF1AN, HKDC1, HLA-A, HLA-B, HLA-C, HLA-DPB1, HM13, HMGB3, HMGN1, HMGN2, HMGN5, HMOX2, HNF4A, HNRNPA0, HNRNPA1, HNRNPAB, HNRNPC, HNRNPH2, HOOK2, HP1BP3, HPRT1, HPS5, HS2ST1, HSD17B2, HSD17B7, HSD3B7, HSDL1, HSPA13, HTATIP2, HYI, IAH1, IARS2, IDH3G, IER3IP1, IFI30, IFIT1, IFIT5, IGF2BP2, IGFBP3, IGFBP4, IKBIP, IKBKB, IL18, IL1RAP, ILKAP, IMPA1, INIP, INTS10, INTS11, INTS5, INTS8, IPO8, IPO9, IQGAP2, IRAK2, IRF2BP1, IRF2BP2, ISG20, ISOC1, ISOC2, ISY1, ISYNA1, ITGA5, ITGB1, ITGB4, ITIH2, ITIH3, ITPRID2, ITPRIP, IVNS1ABP, IWS1, JPT1, JPT2, JUND, KANK2, KANK4, KAT5, KAT7, KATNA1, KATNAL1, KCMF1, KCTD3, KDM1A, KDM2A, KDM3B, KDM5C, KDSR, KHDRBS1, KIAA0319L, KIAA0586, KIAA0930, KIAA1143, KIDINS220, KIF15, KIF2A, KIF7, KLC2, KLHDC4, KMT2D, KPNA3, KRI1, KXD1, KYAT1, L2HGDH, LACTB, LAGE3, LAMA4, LAMB2, LAMC2, LAMP2, LAMTOR2, LARP1, LARP4, LARP4B, LARS2, LCLAT1, LDAH, LEO1, LGALS1, LGALS3, LGALSL, LGMN, LHPP, LIG4, LIMD1, LIMD2, LIN7A, LIPA, LMAN2L, LMBRD2, LMCD1, LMNB2, LMO7, LPCAT2, LPCAT3, LPIN3, LPP, LRRC41, LRRFIP1, LRRK2, LSG1, LSM12, LSM14A, LSM5, LSM6, LSR, LSS, LTV1, LUC7L, LUC7L2, LUC7L3, LUZP1, LYN, LYPLA1, LYRM4, LZTR1, LZTS2, M6PR, MAD1L1, MAD2L1, MAFK, MAGT1, MAIP1, MALT1, MAN1B1, MAN2B2, MANBAL, MANF, MAP1A, MAP1B, MAP1LC3B, MAP1S, MAP2, MAP2K6, MAP3K2, MAP3K4, MAP3K7, MAP4, MAP4K4, MAP7D1, MAP7D3, MAPDA, MAPK7, MAPRE2, MARK2, MARS2, MAST2, MAT1A, MAVS, MBD1, MBD2, MBD4, MBNL1, MBTPS1, MCAM, MCC, MCEE, MCL1, MCM2, MCMBP, MCU, MDC1, MDH2, MEAF6, MED14, MED16, MED27, MEF2A, METAP2, MFAP1, MFF, MFN1, MFN2, MGA, MGST3, MIB1, MICU1, MICU2, MID1, MIER1, MIMS1, MINDY3, MIOS, MISP, MITF, MKI67, MLYCD, MMAA, MMGT1, MNAT1, MORC2, MORC3, MOSPD2, MOV10, MPC2, MPHOSPH10, MPRIP, MPST, MPV17, MRFAP1, MRPL1, MRPL10, MRPL11, MRPL14, MRPL17, MRPL2, MRPL21, MRPL27, MRPL30, MRPL32, MRPL40, MRPL41, MRPL42, MRPL44, MRPL45, MRPL49, MRPL53, MRPL54, MRPL55, MRPL57, MRPL9, MRPS11, MRPS12, MRPS14, MRPS17, MRPS2, MRPS24, MRPS26, MRPS28, MRPS34, MRPS35, MRPS5, MRPS6, MRPS9, MRRF, MSI2, MSL1, MSMO1, MSRA, MT-ATP6, MT-ND1, MTA1, MTA2, MTDH, MTF2, MTFP1, MTFR1L, MTHFR, MTMR1, MTMR10, MTPAP, MTRES1, MTTP, MTUS1, MTX1, MTX3, MX2, MYH11, MYL6B, MYO18A, MYO1A, MYO5C, MYO7A, MYOF, MZT2A, N4BP1, NAA10, NAA30, NAA50, NACA, NAGS, NAPA, NAPEPLD, NARS2, NASP, NBAS, NCALD, NCAM1, NCBP1, NCKAP5L, NCOA5, NCSTN, NDC80, NDRG2, NDUFA5, NDUFAB1, NDUFAF1, NDUFAF5, NDUFAF6, NDUFB5, NDUFB6, NDUFS6, NDUFV3, NEB, NEDD1, NEDD4, NEK1, NEK3, NELFB, NES, NEXN, NF1, NFIC, NFKB2, NFKBIE, NFRKB, NFS1, NFX1, NFYB, NGEF, NGF, NGLY1, NHP2, NHSL1, NID1, NIP7, NIT1, NKIRAS2, NKRF, NKX2-1, NMD3, NME1, NME2, NMNAT1, NMT1, NMT2, NNMT, NOA1, NOB1, NOL11, NOL12, NOL7, NOLC1, NOP10, NOP14, NOP16, NOP2, NOSIP, NOVA2, NPC1, NPM1, NPTN, NQO1, NQO2, NR2F2, NRBF2, NRCAM, NRGN, NRP2, NSA2, NSMCE2, NSUN4, NSUN5, NT5C2, NT5DC1, NT5DC2, NT5DC3, NT5E, NTHL1, NUBP1, NUBPL, NUCB1, NUDC, NUDCD3, NUDT16L1, NUDT19, NUDT3, NUFIP2, NUP133, NUP153, NUP160, NUP214, NUP35, NUP42, NUP50, NUP85, OARD1, OAS3, OAT, OGFOD1, OGT, OPA3, OR1M1, ORC3, OS9, OSBPL2, OSBPL6, OSBPL8, OSGEPL1, OSMR, OSTM1, OTUD5, OXA1L, OXNAD1, OXSM, P2RX4, P3H4, P4HA1, P4HA2, PABPC1, PAF1, PAG1, PAICS, PAK1IP1, PAK2, PALM2AKAP2, PANK1, PAPOLA, PAPSS1, PARP12, PARP14, PARP9, PARVB, PAX8, PCBD1, PCBD2, PCBP1, PCCA, PCM1, PCNP, PCNT, PCYOX1, PDCL3, PDF, PDGFC, PDGFRB, PDIA4, PDIA5, PDK1, PDK3, PDLIM1, PDLIM2, PDLIM4, PDLIM5, PDS5B, PDSS2, PDZK1, PECR, PES1, PEX14, PEX16, PEX3, PEX6, PFDN1, PFKFB1, PFKFB3, PGAM5, PGD, PGGT1B, PGK2, PGM2, PGM2L1, PGRMC2, PHACTR2, PHC2, PHC3, PHF10, PHF5A, PHF8, PHKA2, PHRF1, PHYH, PHYHIPL, PI4K2A, PI4K2B, PIEZO1, PIGA, PIGK, PIGS, PIK3AP1, PIK3C2A, PIK3CA, PIN4, PINX1, PIR, PITHD1, PITPNA, PITPNB, PITRM1, PKLR, PLBD2, PLCB1, PLD3, PLEKHA5, PLEKHM2, PLG, PLGRKT, PLOD2, PLP2, PLS3, PLSCR1, PLXNA1, PLXNB2, PLXNC1, PM20D2, PMPCA, PMPCB, PMS2, PNKD, PNO1, PNP, PNPLA8, POFUT1, POFUT2, POGK, POGLUT1, POLD3, POLDIP3, POLE3, POLG2, POLR1A, POLR1E, POLR2A, POLR2B, POLR2C, POLR2G, POLR3E, POM121C, PON1, PON3, POP1, POP7, POTEE, PPAN, PPFIA1, PPFIBP2, PPHLN1, PPID, PPIF, PPIG, PPL, PPM1F, PPM1G, PPM1L, PPP1R12C, PPP1R13L, PPP1R14A, PPP1R14B, PPP1R18, PPP1R7, PPP1R9A, PPP2R1A, PPP6R1, PPP6R2, PPT1, PQBP1, PRDX2, PRDX3, PRDX5, PREPL, PREX1, PRKAB1, PRKAB2, PRKAR1B, PRKAR2B, PRKCA, PRMT1, PROC, PRORP, PRPF3, PRPF38A, PRPF39, PRPSAP1, PRRC2B, PSMA5, PSMA6, PSMB1, PSMB2, PSMB3, PSMD4, PSMD8, PSMD9, PSME3, PSMG3, PSPH, PTBP1, PTBP2, PTDSS1, PTER, PTGES2, PTGES3, PTGFRN, PTGR1, PTGR2, PTK7, PTPMT1, PTPN2, PTPN6, PTPN9, PTPRS, PTRH2, PUF60, PUM3, PUS10, PXDN, PXMP4, PYCR1, PYCR2, QDPR, QPCTL, QRSL1, QSOX2, RAB13, RAB15, RAB1A, RAB2A, RAB2B, RAB31, RAB34, RAB37, RAB3A, RAB3GAP2, RAB3IL1, RAB6A, RAB8A, RABEP2, RABGAP1L, RABL3, RAD23B, RAD50, RALGAPA1, RALGAPB, RALY, RANBP10, RANBP9, RAP2B, RAPGEF2, RAPH1, RASA3, RASSF1, RASSF4, RB1, RBBP6, RBBP9, RBFOX2, RBKS, RBL2, RBM14, RBM15, RBM19, RBM22, RBM27, RBM28, RBM3, RBM34, RBM47, RBM6, RBM8A, RBMS1, RBMS2, RBP1, RC3H1, RCL1, RCN1, RDH10, RECQL, REEP3, REEP4, RELL1, RERE, REXO2, RFC3, RFC5, RFT1, RFX1, RGN, RHBDD2, RHBDF2, RHOA, RHOT1, RIN2, RIT1, RMDN1, RMND1, RNASEH1, RNASEH2B, RNASET2, RNF113A, RNF123, RNF149, RNF185, RNF20, RNF41, RNF5, RNGTT, RNMT, ROMO1, RP2, RPA1, RPL10A, RPL12, RPL13, RPL23A, RPL27, RPL29, RPL34, RPL36A, RPL36AL, RPL37, RPL37A, RPL5, RPL7L1, RPN2, RPRD1A, RPS14, RPS15, RPS19, RPS21, RPS26, RPS27, RPS27A, RPS28, RPS3A, RPS4X, RPS5, RPS6KB2, RRAGA, RRAS, RRBP1, RRM1, RRP1, RRP12, RRP1B, RRP36, RRP7A, RRS1, RSL1D1, RSL24D1, RSPRY1, RTN2, RTN3, RTN4IP1, RUSF1, RXRA, S100A10, S100P, SAA4, SAAL1, SACK1G, SACK1H, SACS, SAE1, SAFB, SAFB2, SAP18, SAP30, SAR1B, SARS2, SC5D, SCAF1, SCAF4, SCAI, SCAMP3, SCARB2, SCD, SCLY, SCO2, SCP2, SCRN3, SDAD1, SDE2, SDF2L1, SDF4, SDHAF1, SDR16C5, SDSL, SEC11C, SEC16A, SEC16B, SEC22A, SEC24A, SEC24D, SEC62, SEC63, SEL1L3, SELENBP1, SENP8, SEPTIN5, SERBP1, SERF2, SERPINB6, SERPINB8, SERPINE1, SERPINE2, SERPINF2, SESN1, SESN2, SETX, SF3B5, SFN, SFPQ, SFT2D3, SFXN3, SFXN4, SH3BGRL2, SH3TC1, SHB, SHROOM2, SIKE1, SIRT1, SLC13A5, SLC16A3, SLC16A7, SLC1A4, SLC25A15, SLC25A19, SLC25A20, SLC25A22, SLC25A40, SLC25A44, SLC25A46, SLC26A6, SLC27A3, SLC2A8, SLC30A5, SLC30A6, SLC33A1, SLC35A5, SLC35B2, SLC35E1, SLC38A10, SLC39A1, SLC39A11, SLC39A7, SLC43A1, SLC43A3, SLC4A1AP, SLC4A2, SLC4A7, SLC7A5, SLCO2A1, SLCO2B1, SLPI, SMAP1, SMARCAD1, SMARCE1, SMCR8, SMG8, SMOC1, SMPD4, SMTN, SMYD2, SNAPIN, SNCA, SNCG, SNIP1, SNRNP200, SNRNP27, SNRPB2, SNRPD3, SNRPG, SNTB2, SNUPN, SNW1, SNX15, SNX18, SNX33, SNX7, SOD2, SON, SORBS1, SORBS2, SORT1, SOS1, SOX11, SP1, SP100, SPARC, SPATS2, SPATS2L, SPCS1, SPCS2, SPEN, SPG7, SPIRE1, SPPL2A, SPR, SPRYD4, SPTBN1, SPTLC2, SPTY2D1, SQLE, SRA1, SRC, SRFBP1, SRP14, SRP19, SRPK2, SRRM1, SRRM2, SRRT, SRSF10, SRSF11, SRSF2, SRSF3, SRSF4, SRSF5, SRSF6, SRSF9, SSBP3, SSBP4, SSR3, STAG1, STAG2, STARD3NL, STAT1, STAT5A, STBD1, STEAP3, STK16, STMN1, STOM, STON1, STRN3, STS, STT3B, STX10, STX12, STX16, STX18, STX2, STX5, STX7, STXBP6, SUGP1, SULT1A1, SULT1A2, SULT1A4, SUMO2, SUMO3, SUN1, SUN2, SUPT4H1, SUPV3L1, SURF1, SURF4, SURF6, SVIL, SYMPK, SYNE2, SYNE3, TACC1, TACC3, TAF15, TAF5, TAF7, TAF9B, TARDBP, TARS2, TATDN3, TBC1D13, TBCB, TBCEL, TBL1XR1, TCEA1, TCEA3, TCEAL4, TCOF1, TCP11L1, TDP1, TDRD7, TEX10, TFB2M, TFCP2, TGFBI, TGFBRAP1, TGM2, THEM4, THNSL1, THOC5, THOC6, THRAP3, TIMCC, TIMM10, TIMM13, TIMM17B, TIMM21, TIMM23, TIMM8A, TIMM8B, TIMMDC1, TIMP1, TIMP2, TLE3, TLK2, TM9SF1, TMA16, TMA7, TMBIM6, TMCC1, TMCO1, TMED2, TMED7, TMED9, TMEM11, TMEM126A, TMEM141, TMEM177, TMEM192, TMEM214, TMEM223, TMEM245, TMEM53, TMLHE, TMOD1, TMOD2, TMSB4X, TMT1B, TMUB1, TNFAIP2, TNFAIP3, TNIK, TNIP1, TNRC6B, TNS1, TNS3, TOE1, TOMM20, TOMM40, TOMM40L, TOP1, TOP2A, TOP2B, TOP3B, TOR1AIP2, TP53BP2, TP53I3, TPBG, TPCN1, TPD52, TPD52L1, TPM4, TPP1, TPRG1L, TPRKB, TPRN, TPST1, TPT1, TRA2A, TRA2B, TRAF4, TRAF7, TRAFD1, TRAM1, TRAPPC1, TRAPPC11, TRAPPC12, TRAPPC13, TRAPPC14, TRAPPC2L, TRAPPC8, TRIM11, TRIM26, TRIM27, TRIM32, TRIM33, TRIM5, TRIP11, TRMT10A, TRMT11, TRMT2A, TRMT6, TRMT61A, TRMT61B, TRUB1, TSC22D2, TSC22D4, TSFM, TSLIG1, TSLIG2, TSPAN9, TSPYL2, TSR1, TTC13, TTC19, TTC4, TTC7A, TTYH3, TUBA8, TUBB2A, TUBB3, TUBG1, TUBGCP3, TXLNA, TXLNG, TXNDC9, TXNL4A, UAP1, UBAC1, UBAP2, UBB, UBE2H, UBE2J1, UBE2L3, UBE2L6, UBE2R2, UBE2V1, UBE2V2, UBE3B, UBIAD1, UBL5, UBQLN1, UBR4, UBR5, UBTF, UBXN1, UBXN7, UCK1, UCK2, UFL1, UFM1, UGDH, UIMC1, UNG, UQCC1, UQCC3, UQCRQ, URGCP, UROD, UROS, USE1, USF1, USP10, USP16, USP22, USP3, UTP14A, UTP18, UTP25, UTP3, VAMP7, VAPB, VCAN, VCL, VEZF1, VMA12, VPS13A, VPS13D, VPS53, VPS8, VRK2, VWA8, WAC, WASF3, WASL, WBP11, WDR12, WDR13, WDR19, WDR33, WDR37, WDR43, WDR45, WDR46, WDR5, WDR74, WDR75, WDR89, WDSUB1, WIPI2, WNK2, WTAP, WWC1, WWTR1, XPC, XPNPEP3, XPO6, XPR1, XRCC1, XRCC4, XRCC6, XTBD1, YARS1, YARS2, YBEY, YBX1, YIF1A, YIF1B, YIPF5, YIPF6, YTHDC1, YTHDF1, YTHDF2, YTHDF3, YWHAG, ZC3H11A, ZC3H13, ZC3H15, ZC3H18, ZC3H4, ZC3HAV1, ZDHHC13, ZDHHC5, ZFAND6, ZFP36L1, ZFP36L2, ZFYVE16, ZFYVE21, ZFYVE26, ZFYVE27, ZHX1, ZHX2, ZMAT2, ZMIZ1, ZNF185, ZNF24, ZNF281, ZNF326, ZNF384, ZNF446, ZNF516, ZNF592, ZNF593, ZNF598, ZNF622, ZNF768, ZNF93, ZNFX1, ZNHIT2, ZRANB2, ZYG11B
